Paper: PMC9548565 (part 1 of 5)
Source: Rummagene, which extracts columns of genes from supplementary tables. Genes are given as human symbols even where the study used another organism, and not in the table's order.

Column: Table2.XLSX-Table_S2_2-Unnamed_9
Caption: Click here for additional data file
Genes (1328): ABCB10 ABCC1 ABCC5 ABHD14A ABHD14B ABHD15 ABHD4 ABI3BP ABR ABRACL ACHE ACO1 ACSS3 ACTR2 ACVR1 ACYP2 ADAM23 ADAMTS19 ADAMTS2 ADAMTS3 ADAMTS5 ADAMTS8 ADCY1 ADCY3 ADCYAP1 ADGRA2 ADGRB2 ADGRG1 ADGRL2 ADGRV1 ADH5 AFAP1L1 AFAP1L2 AGAP3 AGO4 AGXT2 AHDC1 AIG1 AJAP1 AKT1 ALDH1L2 ALDH2 ALDH7A1 ALPK1 ALX4 AMOTL2 AMPD3 ANGPT2 ANGPTL2 ANGPTL4 ANK2 ANKH ANKRD6 ANO6 ANO8 ANP32A ANP32D ANPEP ANTKMT ANTXR1 ANTXR2 ANXA11 ANXA2 ANXA3 ANXA5 ANXA6 APBB1IP APEX2 APH1A APOB AQP3 AR ARHGAP1 ARHGAP18 ARHGAP36 ARHGAP4 ARHGAP44 ARHGDIG ARHGEF12 ARHGEF28 ARHGEF3 ARHGEF40 ARL4C ARL4D ARMCX1 ARMCX2 ARMCX3 ARMCX4 ARNT2 ARPC5 ARPP21 ARSH ARSL AS3MT ASB11 ASL ASS1 ATAT1 ATN1 ATP1A1 ATP2A3 ATP2B3 ATP7A ATP8A1 ATP8B1 ATP8B2 ATP8B4 ATP9A ATRX AVIL AXIN2 B2M B3GALT5 B3GNT2 B3GNT3 B4GALNT3 BACE1 BACH2 BBOX1 BCAR3 BCHE BCL7A BCORL1 BDKRB2 BEAN1 BEGAIN BEST1 BHLHE41 BICD1 BIRC6 BLMH BMP7 BOK BRSK1 BST2 BTG2 BTN1A1 BZW2 C16orf89 C1orf198 C1orf210 C2CD2 C2orf72 C3orf52 C4BPB C8orf58 CA10 CA11 CACNA1H CACNA2D2 CACNB3 CACNG7 CADM3 CADM4 CALU CAMKK2 CAPN1 CAPN6 CAPRIN2 CASC3 CASP3 CASQ1 CASTOR2 CAVIN1 CBLN2 CCDC190 CCDC22 CCDC8 CCDC85C CCN4 CCNJL CCR5 CD200 CD248 CD276 CD3G CD72 CD99 CDC42EP4 CDCA7L CDH10 CDH3 CDH7 CDK18 CDKN1B CDR2L CERS2 CERS4 CERS6 CGNL1 CHAD CHD9 CHPF CHRD CHRDL1 CHRM3 CHRNA4 CHRNA9 CHST13 CHSY3 CILK1 CITED1 CKB CLEC11A CLEC18A CLEC18C CLEC2D CLIC1 CLIC5 CLSTN3 CLU CMPK2 CMTM3 CNKSR2 CNP CNR2 CNTFR CNTN3 CNTN5 CNTNAP5 COCH COL13A1 COL14A1 COL15A1 COL17A1 COL18A1 COL1A1 COL1A2 COL23A1 COL25A1 COL27A1 COL3A1 COL4A1 COL4A3 COL4A4 COL4A5 COL5A2 COL6A2 COL6A3 COL9A1 COL9A2 COL9A3 COLEC12 COLGALT2 CORO2B COX7A1 CP CPED1 CPNE3 CPNE8 CPXM2 CRABP2 CREB3L2 CRISPLD1 CRYAB CSDC2 CSNK1E CSRNP3 CTDSPL CTHRC1 CTNND2 CTSE CTSK CTSL CTSS CTSW CTTNBP2 CUL7 CXCL10 CXCL6 CXCR4 CXXC4 CXorf38 CYB561D1 CYGB CYP26B1 CYP2J2 CYP7B1 CYRIA CYYR1 DAB1 DACH2 DACT1 DACT2 DAPK1 DBN1 DBNDD1 DBX2 DCBLD1 DCLK2 DCLK3 DCX DDC DEFB121 DENND11 DEPDC1B DEPP1 DGKI DHCR7 DHH DHRSX DHX58 DKK1 DKK2 DKK3 DLG3 DLK1 DMTN DNAJC6 DOCK5 DOK4 DOK6 DPM3 DPYSL2 DPYSL3 DRP2 DTX3L DTX4 DUOX2 DUSP19 DUSP5 DUSP8 DYNLT5 DZIP1L EBF4 ECEL1 ECRG4 EDAR EDIL3 EDNRA EEF1A2 EEF1AKMT3 EFEMP1 EFEMP2 EFNA1 EFNA3 EFNA5 EGFL6 EGFLAM EGFR EGR2 ELK3 ELN ELOVL6 EMP2 EMP3 ENO1 ENOSF1 ENPP1 EOMES EPB41L4A EPB41L4B EPHA2 EPHA8 EPHB2 EPHB6 EPN3 EPYC ERAP1 ERBB2 ERG28 ERVMER34-1 ESRP1 ETS1 EVI2B EVPL EVX1 EXO5 EXOC3L4 EXT1 EXT2 EYA2 EYA4 FADS2 FAM120C FAM124A FAM174B FAM20A FAM20C FAM234B FAM241B FAM89A FAN1 FAS FAT4 FAXC FBLN2 FBLN5 FBN1 FBXL22 FBXO32 FCGRT FDXR FEZF2 FGD1 FGF12 FGF3 FGF5 FGFRL1 FH FHDC1 FHL2 FHL3 FIBIN FILIP1L FKBP10 FLNA FLNB FLT3 FMO4 FMO5 FN1 FOXA2 FOXJ2 FOXL1 FOXO3 FOXO4 FOXP2 FOXRED2 FRAS1 FRMD4B FRMD7 FSCN1 FST FSTL1 FSTL3 FUNDC1 FURIN FXYD6 FYB2 FZD10 FZD2 FZD4 FZD5 FZD8 G6PD GABBR2 GABRA1 GABRA2 GABRB2 GAD1 GADD45G GAGE1 GAL3ST4 GAPDH GAS2 GAS7 GASK1A GASK1B GATA2 GATA4 GATM GBP1 GDF6 GDNF GDPD5 GFI1 GFRA1 GIMAP1 GIMAP4 GIPC3 GJD2 GLB1 GLI1 GLIPR2 GLIS3 GLMP GNA14 GNAL GNAS GNB1L GNB2 GNB4 GNB5 GNL3L GP9 GPAT3 GPC1 GPC3 GPC6 GPKOW GPN2 GPR173 GPR27 GPR37 GPR85 GPRASP2 GPRASP3 GPRC5B GPRC5C GPRIN3 GPT2 GPX1 GRAMD2B GRB10 GRB7 GREM2 GRIK3 GSC2 GVQW3 GYS1 HAAO HAND1 HAPLN1 HAPLN3 HBEGF HDAC8 HEBP2 HES7 HHIP HIVEP2 HLA-DRA HLA-DRB1 HLA-DRB5 HMGCS2 HNRNPA1 HOXA7 HOXB5 HOXB8 HOXB9 HOXD1 HP HPR HRH1 HRK HS3ST3A1 HS3ST3B1 HS3ST4 HSD17B10 HSP90AB1 HSPB1 HSPB8 HSPG2 HTR4 HTRA1 ICOSLG IDUA IER2 IFI27L2 IFI30 IFI35 IFI44 IFI44L IFI6 IFIT3 IFITM1 IFITM3 IGDCC4 IGF1R IGF2 IGF2BP1 IGF2BP2 IGFBP2 IGFBP3 IGFBP5 IGSF3 IGSF9B IKZF2 IL12B IL17RB IL17RC IL17RD IL1R2 IL1RAPL2 IL33 IL36R INHA INHBA INHBB INPP5A INTS6L IPCEF1 IQCJ-SCHIP1 IQSEC3 IRAK3 IRF1 IRF2 IRF6 IRS1 IRS2 IRS4 IRX2 ISG15 ITGA2 ITGA6 ITGB1BP2 ITGB8 ITIH5 ITPR3 JAK3 JDP2 JUN KANK2 KANK4 KCNA4 KCNAB3 KCNC2 KCNC4 KCNIP1 KCNJ14 KCNJ5 KCNS3 KCNT1 KCTD12 KDELR3 KIF3C KIF7 KIRREL1 KITLG KLC4 KLF12 KLF6 KLF7 KLF8 KLHDC8A KLHDC8B KLHL13 KLRG1 KMT2A KMT2C KMT5C KRT77 LAMA4 LAMB1 LAMB2 LAMC1 LAMC2 LAMC3 LAMP3 LAMTOR4 LAMTOR5 LANCL3 LBX1 LDB1 LDB2 LDLRAD4 LFNG LGALS9 LGI3 LGSN LHX2 LIG1 LIMK1 LINGO1 LIX1L LMCD1 LMO1 LMO4 LMX1B LONRF2 LPCAT4 LRCH2 LRFN4 LRFN5 LRP1 LRP2 LRRC15 LRRC75B LRRC8D LRRK2 LRRN2 LRRN3 LRRTM1 LSMEM2 LTBP1 LTBP2 LTBP3 LY6H LYPD6 LYPD6B LYPLAL1 LZTS3 MAB21L1 MAF MAGEE2 MAGI1 MAL MAMDC4 MAML2 MAP1B MAP3K21 MAPK1 MAPK14 MAPK4 MARCHF4 MARCHF9 MAST4 MATN3 MBNL2 MCAM MCF2L MCHR1 MDFI MDK MEGF11 MEGF8 MEIS2 METRN METRNL MFAP4 MFGE8 MFHAS1 MFSD6 MGAT4B MICAL2 MIEF2 MKX MLLT3 MMP14 MMP2 MOB3C MORC4 MPPED1 MPPED2 MPZL1 MRAP2 MRAS MREG MRO MSC MSI2 MSL3 MSN MSR1 MSX1 MTARC2 MTCH1 MTCL2 MTCL3 MTHFD1 MTMR7 MTSS2 MTURN MTUS2 MX1 MXRA5 MYADM MYCN MYH6 MYL2 MYL5 MYL9 MYO1C MYO1G MYOM2 MYRF N4BP2L1 NALF2 NANOS2 NAPSA NCAM2 NCF4 NDRG4 NDST3 NEBL NECTIN4 NEDD4 NEFM NEIL1 NES NFE2L3 NFIB NFIL3 NFKB1 NGFR NID1 NID2 NIN NIPA1 NIPAL4 NKAIN2 NLGN3 NLRC5 NME4 NNT NONO NOTCH1 NOTCH2 NOXA1 NPC2 NPDC1 NPNT NPSR1 NR1I3 NR2F1 NR3C1 NREP NRG1 NRN1 NRP1 NSG1 NTAQ1 NTN4 NTRK3 NUP210 NWD1 NWD2 NYAP1 OAS1 OAS3 OBSL1 OCLN OGFRL1 OGT OLFM1 OLFML1 OSBPL5 OSBPL6 OSR1 OTUD7A OVOL2 P2RY2 P3H4 PABPC4 PABPC4L PACSIN1 PAGE1 PALD1 PALLD PALM3 PAM PANX1 PANX2 PAPPA PAPSS2 PARD3 PARP15 PARP9 PARVA PAX3 PAX8 PBDC1 PBX2 PCDH11X PCDH11Y PCDH18 PCDH7 PDE4B PDGFA PDGFB PDK4 PDLIM3 PDXP PEG10 PERP PFKFB3 PFKL PGBD5 PGGHG PGLYRP2 PGM2 PGRMC1 PHACTR3 PHAX PHEX PHF19 PHKA1 PHLDB2 PI15 PIANP PIK3R1 PIP4K2A PITX2 PIWIL4 PKD2 PKIA PKP1 PKP2 PLAGL1 PLCH1 PLD4 PLEK2 PLEKHA2 PLEKHG1 PLGRKT PLOD1 PLOD2 PLP1 PLXDC2 PLXNA1 PLXNA2 PLXNC1 PMAIP1 PMEPA1 PMP22 PNMA3 POGLUT1 POGLUT2 POMT2 POSTN POU3F2 POU5F1 POU5F1B PPARA PPM1J PPP1R14A PPP1R26 PPP1R3F PPP3CA PPP3R1 PPT2 PRDX2 PRELP PREX1 PRICKLE1 PRKCE PRKCH PRKCZ PRKD1 PRKG2 PRKX PRLR PRPS2 PRR12 PRR32 PRRT3 PRRX2 PRSS12 PSME1 PTCH1 PTER PTF1A PTGDR PTK7 PTPN11 PTPN5 PTPN6 PTPRD PTPRG PTPRJ PTPRK PTPRQ PVALB PXDC1 PYCARD RAB6B RAB7B RAB9A RAC2 RAD21 RALGAPA2 RALYL RAP2B RAPGEF3 RAPGEF4 RASGRP1 RASL11B RASL12 RAVER2 RBBP5 RBM28 RBM38 RBM43 RBPMS2 RCAN2 RCOR2 REEP2 RELL2 REM1 RFX6 RGMA RGS17 RGS4 RGS7BP RHBDF1 RHBDL3 RHOQ RIMS4 RIN2 RIOX2 RIPK4 RNASEL RNF122 RNF150 RNF152 RNF213 RNF217 ROBO1 ROBO2 RPGR RPL18 RPL4 RPSA RRAD RRAGD RSAD2 RTL5 RTL9 S100A1 S100A2 S100A6 SACK1B SALL1 SALL3 SAMD14 SAT1 SCAI SCARA3 SCARB2 SCD5 SCG5 SCHIP1 SCN1A SCN4B SCNN1B SCRG1 SCUBE1 SDC3 SDSL SEL1L3 SEMA3B SEMA3C SEMA3F SEMA5A SEMA6D SEPTIN6 SEPTIN8 SERINC5 SERPINA1 SERPINA9 SERPINB10 SERPIND1 SERPINE2 SERPINH1 SERTAD4 SFRP1 SH2B2 SH3BGRL SH3GL2 SH3GLB2 SH3PXD2A SHISA3 SHISA5 SHROOM1 SHROOM2 SIDT2 SIGLEC14 SIPA1L2 SIX4 SLC12A9 SLC13A4 SLC15A1 SLC15A3 SLC16A12 SLC1A1 SLC1A2 SLC1A6 SLC22A17 SLC22A23 SLC25A22 SLC25A6 SLC26A3 SLC30A4 SLC30A8 SLC31A2 SLC34A2 SLC35D2 SLC35F4 SLC38A1 SLC38A2 SLC38A5 SLC40A1 SLC41A1 SLC43A1 SLC44A1 SLC44A2 SLC4A2 SLC4A3 SLC5A12 SLC71A2 SLC8A1 SLCO3A1 SLFN5 SLIT2 SLITRK1 SLITRK5 SMAD3 SMARCA1 SMARCD3 SMIM15 SMIM24 SMO SMPDL3A SMPX SMTNL2 SMYD2 SNCA SNX18 SNX21 SNX31 SNX33 SOBP SORCS1 SOX12 SP100 SP5 SPARC SPEG SPHK1 SPIC SPON1 SPRY2 SPSB1 SPTLC3 SRRM3 SSBP3 SSH3 ST3GAL2 ST3GAL4 ST3GAL6 ST6GAL2 ST6GALNAC3 ST6GALNAC6 STAC STAC2 STAG2 STAMBPL1 STC1 STEAP3 STEEP1 STK26 STOX1 SV2A SYNC SYNE2 SYNGR3 SYNPR SYT11 SYT2 SYTL4 TACC2 TAFA1 TAFA5 TAGAP TAGLN3 TAP2 TBC1D30 TBC1D9 TBL1X TBL1Y TBX2 TBX21 TCAF1 TCEA3 TCEAL5 TCEAL7 TCF21 TCF3 TCF7L1 TEAD2 TEC TENM1 TESC TET2 TET3 TFAP2C TFAP2D TFAP4 TFCP2L1 TGFBI TGIF1 THBD THEMIS THSD7A TICAM2 TIMCC TLE5 TLR2 TLR5 TLR7 TMC8 TMEM120B TMEM132A TMEM132D TMEM14A TMEM151B TMEM169 TMEM178A TMEM178B TMEM200B TMEM229B TMEM253 TMEM255A TMEM35A TMEM38A TMEM43 TMEM59L TMLHE TMOD1 TMPRSS11A TMPRSS2 TMPRSS3 TMTC4 TNFRSF11A TNFRSF12A TNFSF11 TNFSF15 TNNT1 TOX TOX3 TP53 TP73 TPM4 TRAF1 TRANK1 TRIB1 TRIL TRIM10 TRIM25 TRIM27 TRIM6 TRIM8 TRMT9B TRNP1 TRPC5 TRPV4 TSHZ2 TSHZ3 TSPAN11 TSPAN12 TSPAN2 TSPAN4 TSPAN7 TSPOAP1 TSPYL2 TTC9 TTL TTLL12 TUBA1A TUBA1C TUBB TUBB2A TWIST1 TXK UBAP1L UBE2L6 UBE2QL1 UBQLN2 UGT1A1 UNC13C UNC5A URB1 USH1G USP13 USP18 USP35 USP51 UTRN VAMP5 VANGL1 VANGL2 VAT1L VCAN VCL VDR VEGFB VENTX VGLL2 VGLL4 VIM VNN1 VOPP1 VPS26B VPS37D VSTM2A VWA5A VWC2 VWDE WASHC2A WASHC2C WASHC5 WDR13 WDR45 WDR81 WFDC2 WFIKKN2 WLS WNT4 WNT9A WTIP XAGE3 XKR4 XKR7 YPEL2 YPEL4 ZBED3 ZBED6 ZBED8 ZBTB14 ZBTB38 ZC3H12B ZC3H7B ZC4H2 ZDHHC2 ZEB2 ZFP64 ZFPM2 ZFTA ZFYVE28 ZG16B ZHX2 ZIC1 ZMAT3 ZMIZ1 ZNF195 ZNF219 ZNF32 ZNF331 ZNF362 ZNF366 ZNF395 ZNF423 ZNF429 ZNF449 ZNF462 ZNF467 ZNF519 ZNF521 ZNF618 ZNF630 ZNF674 ZNF703 ZNF704 ZNF711 ZNF75D ZNF804A ZSWIM9 ZXDC

Column: Table2.XLSX-Table_S2_2-Unnamed_12
Caption: Click here for additional data file
Genes (1260): ABCB10 ABCC1 ABCC5 ABHD14B ABHD15 ABHD4 ABI3BP ABR ABRACL ACCS ACHE ACO1 ACSS3 ACTR2 ACVR1 ACYP2 ADAM23 ADAMTS19 ADAMTS2 ADAMTS3 ADAMTS5 ADAMTS8 ADCY1 ADCY3 ADCYAP1 ADGRA2 ADGRB2 ADGRG1 ADGRL2 ADGRV1 ADH5 AFAP1L1 AFAP1L2 AGAP3 AGO4 AGXT2 AHDC1 AIG1 AJAP1 AKT1 ALDH1L2 ALDH2 ALDH7A1 ALPK1 ALX4 AMOTL2 AMPD3 ANGPT2 ANGPTL2 ANGPTL4 ANK2 ANKH ANKRD6 ANO6 ANO8 ANP32A ANPEP ANTKMT ANTXR1 ANTXR2 ANXA11 ANXA2 ANXA3 ANXA5 ANXA6 APBB1IP APEX2 APH1A APOB AQP3 AR ARHGAP1 ARHGAP18 ARHGAP36 ARHGAP44 ARHGDIG ARHGEF12 ARHGEF28 ARHGEF3 ARHGEF40 ARL4C ARL4D ARMCX1 ARMCX2 ARMCX3 ARMCX4 ARNT2 ARPC5 ARPP21 ARSH AS3MT ASB11 ASL ASS1 ATAT1 ATN1 ATP1A1 ATP2A3 ATP7A ATP8A1 ATP8B1 ATP8B2 ATP8B4 ATP9A ATRX AVIL AXIN2 B2M B3GALT5 B3GNT2 B3GNT3 B4GALNT3 BACE1 BACH2 BBOX1 BCAR3 BCHE BCL7A BCORL1 BEAN1 BEGAIN BEST1 BGN BHLHE41 BICD1 BIRC6 BLMH BOK BRSK1 BST2 BTG2 BTN1A1 BZW2 C2CD2 C4BPB CA10 CA11 CACNA1H CACNA2D2 CACNB3 CACNG7 CADM3 CADM4 CALU CAMKK2 CAPN1 CAPN6 CAPRIN2 CASP3 CASQ1 CASTOR2 CAVIN1 CBLN2 CCDC190 CCDC22 CCDC8 CCDC85C CCN4 CCNJL CCR5 CD248 CD276 CD3E CD72 CD99 CDC42EP4 CDCA7L CDH3 CDH7 CDK18 CDKN1B CDR2L CERS2 CERS4 CERS6 CGNL1 CHAD CHD9 CHPF CHRD CHRDL1 CHRM3 CHRNA4 CHRNA9 CHST13 CILK1 CITED1 CKB CLEC11A CLEC2D CLIC1 CLIC5 CLSTN3 CLU CMPK2 CMTM3 CNKSR2 CNP CNR2 CNTFR CNTN3 CNTN5 CNTNAP5 COCH COL13A1 COL14A1 COL15A1 COL17A1 COL18A1 COL1A1 COL1A2 COL23A1 COL25A1 COL27A1 COL3A1 COL4A1 COL4A3 COL4A4 COL4A5 COL5A2 COL6A2 COL6A3 COL9A1 COL9A2 COL9A3 COLEC12 COLGALT2 CORO2B CPED1 CPNE3 CPNE8 CPXM2 CRABP2 CREB3L2 CRISPLD1 CRYAB CSDC2 CSRNP3 CTDSPL CTHRC1 CTNND2 CTSE CTSK CTSS CTSW CTTNBP2 CUL7 CXCL10 CXCL6 CXCR4 CXXC4 CYGB CYRIA CYYR1 DAB1 DACH2 DACT1 DACT2 DAPK1 DBN1 DBNDD1 DBX2 DCBLD1 DCLK2 DCLK3 DCPS DCX DDC DEFB121 DENND11 DEPP1 DGKI DHCR7 DHH DHRSX DHX58 DKK1 DKK2 DKK3 DLG3 DLK1 DMTN DNAJC6 DOCK5 DOK4 DOK6 DPM3 DPYSL2 DPYSL3 DRP2 DTX3L DTX4 DUOX2 DUSP19 DUSP5 DUSP8 DYNLT5 DZIP1L EBF4 ECEL1 EDAR EDIL3 EDNRA EEF1A2 EEF1AKMT3 EFEMP1 EFEMP2 EFNA1 EFNA3 EFNA5 EGFL6 EGFLAM EGFR EGR2 ELK3 ELN ELOVL6 ELOVL7 EMP2 EMP3 ENO1 ENOSF1 ENPP1 EOMES EPB41L4A EPB41L4B EPHA2 EPHA8 EPHB2 EPHB6 EPN3 EPYC ERAP1 ERBB2 ERG28 ERVMER34-1 ESRP1 ETS1 EVI2B EVPL EVX1 EXO5 EXOC3L4 EXT1 EYA2 EYA4 FADS2 FAM120C FAM124A FAM174B FAM20A FAM20C FAM234B FAM241B FAM89A FAN1 FAS FAT4 FAXC FBLN2 FBLN5 FBN1 FBXL22 FBXO32 FCGRT FDXR FEZF2 FGD1 FGF12 FGF3 FGF5 FGFRL1 FH FHDC1 FHL2 FHL3 FIBIN FILIP1L FKBP10 FLNA FLNB FLT3 FMO4 FMO5 FN1 FOXA2 FOXJ2 FOXL1 FOXO3 FOXO4 FOXP2 FOXRED2 FRAS1 FRMD4B FRMD7 FSCN1 FST FSTL1 FSTL3 FUNDC1 FURIN FYB2 FZD10 FZD2 FZD4 FZD5 FZD8 G6PD GABBR2 GABRA1 GABRA2 GABRB2 GAD1 GADD45G GAGE10 GAL3ST4 GAPDH GAS2 GAS7 GASK1A GASK1B GATA2 GATA4 GATM GDF6 GDNF GDPD5 GFI1 GFRA1 GIPC3 GJD2 GLB1 GLI1 GLIPR2 GLIS3 GLMP GNA14 GNAL GNB1L GNB2 GNB4 GNB5 GNL3L GP9 GPAT3 GPC1 GPC3 GPC6 GPKOW GPN2 GPR173 GPR27 GPR37 GPR85 GPRASP2 GPRASP3 GPRC5B GPRC5C GPRIN3 GPT2 GPX1 GRAMD2B GRB10 GRB7 GREM2 GRIK3 GSC2 GVQW3 GYS1 HAAO HAND1 HAPLN1 HAPLN3 HBEGF HDAC8 HEBP2 HES7 HEYL HHIP HIVEP2 HMGCS2 HNRNPA1 HOXA7 HOXB5 HOXB8 HOXB9 HOXD1 HP HRH1 HRK HS3ST3A1 HS3ST4 HSD17B10 HSPB1 HSPB8 HSPG2 HTR4 HTRA1 ICOSLG IDUA IER2 IFI27L2 IFI30 IFI35 IFI44 IFI44L IFI6 IFIT1B IFIT3 IGDCC4 IGF1R IGF2 IGF2BP1 IGF2BP2 IGFBP2 IGFBP3 IGFBP5 IGSF3 IGSF9B IKZF2 IL12B IL17RB IL17RC IL17RD IL1R2 IL1RAPL2 IL33 IL36R INHA INHBA INHBB INPP5A INTS6L IPCEF1 IQSEC3 IRAK3 IRF1 IRF2 IRF6 IRS1 IRS2 IRS4 IRX2 ISG15 ITGA2 ITGA6 ITGB1BP2 ITGB8 ITIH5 ITPR3 JAK3 JDP2 JUN KANK2 KANK4 KCNA4 KCNAB3 KCNC2 KCNC4 KCNIP1 KCNJ14 KCNJ5 KCNS3 KCNT1 KCTD12 KDELR3 KIAA0408 KIF3C KIF7 KIRREL1 KITLG KLC4 KLF12 KLF6 KLF7 KLF8 KLHDC8A KLHDC8B KLHL13 KLRG1 KMT2A KMT2C KMT5C LAMA4 LAMB1 LAMB2 LAMC1 LAMC2 LAMC3 LAMP3 LAMTOR4 LAMTOR5 LANCL3 LBX1 LDB1 LDB2 LDLRAD4 LFNG LGALS1 LGALS9 LGI3 LGSN LHX2 LIG1 LIMK1 LINGO1 LIX1L LMCD1 LMO1 LMO4 LMX1B LONRF2 LPCAT4 LRCH2 LRFN4 LRFN5 LRP1 LRP2 LRRC15 LRRC75B LRRC8D LRRK2 LRRN2 LRRN3 LRRTM1 LSMEM2 LTBP1 LTBP2 LTBP3 LY6H LYPD6 LYPD6B LYPLAL1 LZTS3 MAB21L1 MAF MAGEE2 MAGI1 MAL MAMDC4 MAML2 MAP1B MAP3K21 MAPK14 MAPK4 MAST4 MATN3 MBNL2 MCAM MCF2L MCHR1 MDFI MDK MEGF11 MEGF8 MEIS2 METRN METRNL MFAP4 MFGE8 MFHAS1 MFSD6 MGAT4B MIEF2 MKX MLLT3 MMP14 MMP2 MOB3C MORC4 MPPED1 MPPED2 MPZL1 MRAP2 MRAS MREG MRO MSANTD3 MSC MSI2 MSL3 MSN MSR1 MSX1 MTCH1 MTCL2 MTCL3 MTHFD1 MTMR7 MTSS2 MTURN MTUS2 MXRA5 MYADM MYCN MYH6 MYL2 MYL5 MYL9 MYO1C MYO1G MYOM2 MYRF N4BP2L1 NALF2 NANOS2 NAPSA NCAM2 NCF4 NDRG4 NDST3 NEBL NECTIN4 NEDD4 NEFM NEIL1 NES NFE2L3 NFIB NFIL3 NFKB1 NGB NGFR NID1 NID2 NIN NIPA1 NIPAL4 NKAIN2 NLGN3 NLRC5 NME4 NNT NONO NOTCH1 NOTCH2 NOXA1 NPC2 NPDC1 NPNT NPSR1 NR2F1 NR3C1 NREP NRG1 NRN1 NRP1 NSG1 NTAQ1 NTN4 NTRK3 NUP210 NWD1 NWD2 NYAP1 OAS1 OAS3 OBSL1 OCLN OGFRL1 OGT OLFM1 OLFML1 OSBPL5 OSBPL6 OSR1 OTUD7A OVOL2 P2RY2 P3H4 PABPC4L PACSIN1 PALD1 PALLD PALM3 PAM PANX1 PANX2 PAPPA PAPSS2 PARD3 PARP15 PARP9 PARVA PAX3 PAX8 PBDC1 PBX2 PCDH11X PCDH18 PCDH20 PCDH7 PDE4B PDGFA PDGFB PDK4 PDLIM3 PDZD4 PEG10 PERP PFKFB3 PFKL PGBD5 PGGHG PGLYRP2 PGM2 PGRMC1 PHACTR3 PHAX PHEX PHF19 PHKA1 PHLDB2 PI15 PIANP PIK3R1 PIP4K2A PITX2 PIWIL4 PKD2 PKIA PKP1 PKP2 PLAGL1 PLCH1 PLD4 PLEK2 PLEKHA2 PLEKHG1 PLGRKT PLOD1 PLOD2 PLP1 PLXDC2 PLXNA1 PLXNA2 PLXNC1 PMAIP1 PMEPA1 PMP22 PNMA3 POGLUT1 POGLUT2 POSTN POU3F2 POU5F1 PPARA PPM1F PPP1R14A PPP1R26 PPP1R3F PPP3CA PPP3R1 PPT2 PRAF2 PRDX2 PRELP PREX1 PRICKLE1 PRKCE PRKCH PRKCZ PRKD1 PRKG2 PRKX PRLR PRPS2 PRR12 PRR32 PRRT3 PRRT4 PRRX2 PRSS12 PSME1 PTCH1 PTER PTF1A PTGDR PTK7 PTPN11 PTPN5 PTPN6 PTPRD PTPRG PTPRJ PTPRK PVALB PXDC1 RAB6B RAB7B RAB9A RAC2 RAD21 RALGAPA2 RALYL RAP2B RAPGEF3 RAPGEF4 RASGRP1 RASL11B RASL12 RAVER2 RBBP5 RBM38 RBM43 RBPMS2 RCAN2 RCOR2 REEP2 RELL2 REM1 RFX6 RGMA RGS17 RGS4 RGS7BP RHBDF1 RHBDL3 RHOC RHOQ RIMS4 RIN2 RIOX2 RIPK4 RNASEL RNF122 RNF150 RNF152 RNF213 RNF217 ROBO1 ROBO2 RPL18 RPL4 RPS4X RPSA RRAD RRAGD RSAD2 RTL9 S100A1 S100A2 S100A6 SACK1B SALL1 SALL3 SAMD14 SAT1 SCAI SCARA3 SCARB2 SCD5 SCG5 SCN1A SCN4B SCNN1B SCRG1 SCUBE1 SDC3 SDSL SEL1L3 SEMA3B SEMA3C SEMA3F SEMA5A SEMA6D SERINC5 SERPINA1 SERPINA9 SERPINB10 SERPIND1 SERPINE2 SERPINH1 SERTAD4 SFRP1 SH2B2 SH3BGRL SH3GL2 SH3GLB2 SH3PXD2A SHISA3 SHISA5 SHROOM1 SHROOM2 SIGLEC5 SIPA1L2 SIX4 SLC12A9 SLC13A4 SLC15A1 SLC15A3 SLC16A12 SLC1A1 SLC1A2 SLC1A6 SLC22A17 SLC22A23 SLC25A22 SLC25A6 SLC26A3 SLC29A1 SLC30A4 SLC30A8 SLC31A2 SLC34A2 SLC35D2 SLC35F4 SLC38A1 SLC38A2 SLC38A5 SLC40A1 SLC41A1 SLC43A1 SLC44A1 SLC44A2 SLC4A2 SLC4A3 SLC5A12 SLC71A2 SLC8A1 SLCO3A1 SLIT2 SLITRK1 SLITRK5 SMAD3 SMARCA1 SMARCD3 SMO SMPDL3A SMPX SMTNL2 SMYD2 SNCA SNX18 SNX21 SNX31 SNX33 SOBP SORCS1 SOX12 SP100 SP5 SPARC SPEG SPHK1 SPIC SPON1 SPRY2 SPSB1 SPTLC3 SRPX SRRM3 SSBP3 SSH3 ST3GAL2 ST3GAL6 ST6GAL2 ST6GALNAC3 ST6GALNAC6 STAC STAC2 STAG2 STAMBPL1 STC1 STEAP3 STK26 STOX1 SV2A SYNC SYNE2 SYNGR3 SYNPR SYT11 SYT2 SYTL4 TACC2 TAFA1 TAFA5 TAGAP TAGLN TAGLN3 TBC1D30 TBC1D9 TBL1X TBX2 TBX21 TCAF1 TCEA3 TCEAL5 TCEAL6 TCEAL7 TCF21 TCF3 TCF7L1 TEAD2 TEC TENM1 TESC TET2 TET3 TFAP2C TFAP2D TFAP4 TFCP2L1 TGFBI TGIF1 THBD THEMIS THRA THSD7A TIMCC TLE5 TLR2 TLR5 TLR7 TMC8 TMEM120B TMEM132A TMEM132D TMEM14A TMEM151B TMEM169 TMEM178A TMEM178B TMEM200B TMEM229B TMEM253 TMEM255A TMEM35A TMEM38A TMEM43 TMEM59L TMLHE TMOD1 TMPRSS11A TMPRSS2 TMPRSS3 TMTC4 TNFRSF11A TNFRSF12A TNFSF11 TNFSF15 TNNT1 TOX TOX3 TP53 TP73 TPM4 TRAF1 TRANK1 TRIB1 TRIL TRIM25 TRIM27 TRIM6 TRIM8 TRMT9B TRNP1 TRPC5 TRPV4 TSHZ2 TSHZ3 TSPAN11 TSPAN12 TSPAN2 TSPAN4 TSPAN7 TSPOAP1 TSPYL2 TTC9 TTL TTLL12 TUBB TUBB2A TWIST1 TXK UBAP1L UBE2L6 UBE2QL1 UBQLN2 UGT1A1 UNC13C UNC5A URB1 USH1G USP13 USP18 USP35 USP51 UTRN VAMP5 VANGL1 VANGL2 VAT1L VCAN VCL VDR VEGFB VENTX VGLL2 VGLL4 VIM VOPP1 VPS26B VPS37D VSTM2A VWC2 VWDE WASHC5 WDR13 WDR45 WDR81 WFDC2 WFIKKN2 WLS WNT4 WNT9A WTIP XKR4 XKR7 YPEL2 YPEL4 ZBED3 ZBED6 ZBED8 ZBTB14 ZBTB38 ZC3H12B ZC3H7B ZC4H2 ZDHHC2 ZEB2 ZFP64 ZFPM2 ZFYVE28 ZG16B ZHX2 ZIC1 ZMAT3 ZMIZ1 ZNF219 ZNF32 ZNF331 ZNF362 ZNF366 ZNF395 ZNF423 ZNF462 ZNF467 ZNF521 ZNF618 ZNF630 ZNF674 ZNF703 ZNF704 ZNF711 ZNF75D ZNF804A ZSWIM9 ZXDC

Column: Table2.XLSX-Table_S2_3-Unnamed_9
Caption: Click here for additional data file
Genes (1345): ABCD2 ABCF2 ABCG8 ABHD17A ABHD2 ACOT7 ACSBG2 ACSL1 ACSL6 ADAM11 ADAM20 ADAM28 ADCY4 ADD2 ADGRF3 ADRA1A ADSS2 AFAP1 AFF3 AFG1L AGBL2 AGBL5 AGER AGFG1 AGPAT2 AGPAT3 AGTPBP1 AHI1 AIFM2 AIMP1 AKAP1 AKAP14 AKAP19 AKAP6 AKNA AKR1D1 ALB ALDH1A2 ALMS1 ALPG ALPP ALX1 ANGEL1 ANK3 ANKAR ANKRD34C ANKRD42 ANKRD55 ANKS1B ANO4 ANTXRL AP2B1 APOA5 AQP11 AQP9 ARHGAP19 ARHGAP24 ARHGEF39 ARID2 ARID3A ARIH1 ARL3 ARL9 ARMC12 ART5 ASAP2 ASB14 ASB5 ASCC2 ASPM ASPSCR1 ASXL3 ATF3 ATF7IP2 ATG10 ATG4D ATL1 ATOSB ATOX1 ATP4A ATP8A2 ATPAF2 ATXN2L ATXN3 AURKA AURKAIP1 AURKB AXDND1 B4GALNT1 B9D1 BAG4 BAG5 BAG6 BBOF1 BBS9 BCL11A BCL2A1 BCL2L13 BCL2L14 BEST3 BIRC5 BLNK BLTP3A BOLL BORCS6 BPIFA2 BRINP1 BSN BTAF1 BTBD1 BUB1 C11orf42 C12orf56 C16orf46 C18orf54 C1GALT1 C1orf141 C1orf185 C1orf53 C20orf202 C21orf91 C2orf42 C2orf68 C2orf78 C3orf38 C3orf62 C4orf36 C8orf34 C9orf72 CA2 CAB39L CABCOCO1 CABYR CACNA2D1 CACNA2D4 CACNB4 CACNG2 CADM2 CALCOCO2 CALM3 CALN1 CAMK2A CAMK4 CAMKV CAMSAP2 CAPS2 CARD11 CARHSP1 CARM1 CAST CATSPERT CC2D2B CCDC121 CCDC126 CCDC136 CCDC146 CCDC148 CCDC15 CCDC150 CCDC152 CCDC158 CCDC171 CCDC178 CCDC179 CCDC18 CCDC185 CCDC28A CCDC30 CCDC34 CCDC42 CCDC62 CCDC81 CCDC82 CCDC83 CCDC85A CCDC88A CCDC89 CCDC91 CCER1 CCIN CCN6 CCNA1 CCNB1 CCNE1 CCNF CCNK CCNO CCNY CCP110 CCR6 CCSER2 CCT3 CCT8L2 CD109 CD164L2 CD200R1 CD40 CD70 CD80 CD96 CDADC1 CDC14A CDC20 CDC25C CDCA3 CDH12 CDH20 CDH6 CDK14 CDK5RAP2 CDKAL1 CDKL2 CDKL3 CDKL4 CDKN2C CDKN3 CDR2 CDS1 CDX1 CEBPA CELF6 CENPE CENPL CENPP CENPT CEP112 CEP120 CEP128 CEP350 CEP41 CEP43 CEP44 CEP55 CEP57 CEP63 CEP76 CEP85L CERT1 CETN1 CFAP107 CFAP20DC CFAP210 CFAP221 CFAP251 CFAP263 CFAP43 CFAP45 CFAP57 CFAP61 CFAP70 CFAP73 CFAP90 CFAP97D1 CHAC1 CHCHD3 CHCT1 CHD5 CHIA CHKA CHORDC1 CHTF18 CIDEA CILP CIMAP3 CISD1 CLCN1 CLDN19 CLEC12A CLGN CLIP1 CLIP4 CLMN CLPB CLVS1 CMKLR2 CMPK1 CMTM2 CNIH2 CNIH3 CNOT10 CNTLN CNTN2 CNTN6 CNTRL COA8 COG8 COIL COX7A2 COXFA4L3 CPA1 CPEB2 CPEB3 CPEB4 CPLANE1 CPN1 CPT1B CRAT CRB1 CREM CRIP3 CSMD2 CSMD3 CSNK1G2 CSNK2A1 CSPG5 CSRP3 CTNNA2 CTSF CTSL CTXN1 CUL3 CUX2 CXCL11 CXCL8 CYB5D1 CYB5R4 CYP46A1 CYP4F22 CYP51A1 DAGLA DAW1 DBF4 DCAF1 DCAF16 DCAF17 DCDC1 DCDC2 DCLK1 DCUN1D1 DCUN1D3 DDIAS DDX20 DDX25 DDX4 DEMA1 DENND1B DEPDC1 DEPDC1B DES DESI1 DEUP1 DGAT1 DGKH DHRS2 DHX29 DIABLO DIAPH3 DIS3 DLGAP2 DMRTA2 DNAAF4 DNAH1 DNAH2 DNAH3 DNAH6 DNAI4 DNAI7 DNAJB1 DNAJB5 DNAJC21 DNAJC28 DNALI1 DNASE1L3 DNASE2B DNHD1 DNPEP DORIP1 DOT1L DPY19L2 DPYSL5 DR1 DRAM1 DRAXIN DRC2 DRC4 DRC9 DRD2 DRG1 DSCAML1 DSP DTL DUS2 DUSP4 DYDC1 DYNC2H1 DYNC2LI1 DYRK3 DYRK4 DZIP1 E2F8 ECT2 EEF1E1 EFCAB13 EFCAB3 EFCAB5 EGR3 EHF EIF5 EIF5A2 ELAPOR1 ELAVL3 ELF2 ELF5 ELFN2 ELL2 EML6 ENKUR ENTR1 EPB41L3 EPHA10 EPHA5 EPHA6 EPHB1 EPOP EQTN ERFE ERI2 ERO1B ESPL1 ESRP2 ESYT3 ETFRF1 ETNPPL EVX2 F3 FABP3 FAM107B FAM135A FAM151A FAM161A FAM167A FAM184A FAM220A FAM221B FAM227A FAM229B FAM50B FAM76A FAM78A FAM78B FAM81B FANCD2OS FANCF FAT2 FBXO39 FCHO2 FETUB FEZF1 FGD4 FGF14 FKBP1B FMN1 FMN2 FNDC8 FNTA FOXB1 FOXM1 FOXN1 FPR2 FREM2 FSD1L FSIP1 FTCD FXR1 FZD9 G2E3 G6PC3 GABRG2 GALK2 GALNT10 GALNT3 GALNTL5 GARIN1B GCSAM GDAP1L1 GDF9 GDPD4 GEMIN4 GFAP GFER GHITM GID4 GIT1 GJD4 GK GKAP1 GLB1L GLDC GLP2R GLRX2 GLT6D1 GMPS GNG3 GNL1 GOLT1A GP2 GPAT4 GPD2 GPN1 GPR158 GPR22 GPR3 GPSM3 GRAMD2A GRAP2 GRHL1 GRIN1 GRIP1 GRK3 GRK4 GRM1 GRM8 GSG1 GSKIP GSTCD GTF2A1L GTF2F1 GTSE1 GUCA2A H2AC4 H2AC6 HABP4 HACE1 HAO2 HAS2 HAUS2 HDAC11 HECW1 HEMGN HENMT1 HEPHL1 HIP1 HIPK1 HK1 HK3 HLA-A HLA-B HLA-C HLA-E HLA-F HLA-G HMBS HMCN1 HMOX2 HNF4A HOOK1 HOXB3 HRG HSD3B2 HSDL2 HSPA12A HSPA14 HSPA1L HSPA4L HYDIN IAH1 ICA1 IFT22 IFT54 IFT56 IFT70B IFT81 IGSF22 IKBKB IL11 IL1A IL21 IL23R IL31RA INO80C INPP4B INPP5E IPO13 IPO4 IPO5 IQCE IQCH IQCK IQGAP2 IQSEC2 IRAK1BP1 IRF4 IRF8 IRX4 ISM2 ITGB1BP1 ITGB3BP ITIH1 IVD IZUMO4 JAK2 JCAD KALRN KANSL1L KATNAL1 KATNAL2 KATNB1 KCNB2 KCND1 KCNH5 KCNJ4 KCNQ3 KDM2B KHDRBS3 KIAA1328 KIAA2012 KIF15 KIF18A KIF21B KIF23 KIF2C KIF3A KIF3B KIF6 KIFAP3 KLF4 KLF5 KLHL10 KLRG2 KPNA1 KTN1 KY LACTB2 LARP1B LATS2 LCMT1 LEKR1 LETM1 LGR6 LHX1 LHX3 LIG3 LIMK2 LIN7A LIPE LMAN1 LMF2 LMO3 LNP1 LNPEP LNPK LPAR5 LPGAT1 LPIN1 LPP LRIG3 LRRC1 LRRC10B LRRC27 LRRC28 LRRC36 LRRC37A LRRC8B LRRC9 LRWD1 LTAP1 LTB LTF LTN1 LUZP2 LYAR LYPLA1 LYRM7 LYSMD2 LYZ LYZL1 LYZL2 LYZL4 LZTFL1 M1AP MACROD2 MAD2L2 MAEL MAK MAMDC2 MAN2A2 MAN2C1 MAP2 MAP3K13 MAP6 MAP7 MAPK10 MAPK3 MAPK6 MAPRE3 MAPT MASP1 MASP2 MATCAP1 MATCAP2 MBOAT2 MCHR2 MCM10 MCPH1 MDC1 MDH1B MED9 MEFV MEIG1 MEMO1 MEPCE MESP1 MEX3C MFF MGARP MGAT4C MGMT MICU1 MKRN1 MLF1 MLLT10 MLYCD MMEL1 MMP24 MMP25 MNMIP1 MNX1 MPHOSPH9 MPI MPIG6B MPP2 MPP7 MRGBP MRGPRX2 MRGPRX3 MROH7 MRPL1 MRPL34 MRPL42 MRPS25 MRTFB MSTN MSTO1 MTFR1 MTMR6 MTMR9 MXD1 MYBL1 MYBPC1 MYG1 MYH1 MYH13 MYH15 MYOCD MYOZ1 MYT1 NAALAD2 NAGS NAPEPLD NBPF1 NBPF3 NCAPG2 NCAPH NCKIPSD NDUFAF3 NECAB1 NECAB3 NECTIN3 NEK10 NELFE NEUROD2 NFIX NGLY1 NHERF1 NKAPL NMBR NME5 NME7 NOL4 NOX4 NPHP1 NPHS2 NPLOC4 NPTX1 NR4A3 NRDC NRG3 NRXN1 NSG2 NSMCE1 NSUN4 NSUN7 NT5C1B NTM NTMT1 NTNG1 NUAK2 NUB1 NUF2 NUTM2D NUTM2G OASL ODAPH ODF2 OIP5 OLR1 ONECUT1 OPN3 ORAI2 ORC4 OSBP2 OSBPL8 OSER1 OSTM1 OSTN OTUB2 OVOL1 OXTR P3H1 PAAF1 PABPC1 PACRG PAFAH1B1 PAH PALS2 PANX3 PAPOLB PAQR3 PAQR5 PAQR7 PAQR9 PASK PCBD1 PCDH10 PCDH17 PCDH8 PCDHB7 PCGF5 PCM1 PCMT1 PDE1A PDE4A PDE7A PDE8B PDF PDZRN3 PEDS1 PELI3 PGAM2 PGAP2 PGAP6 PGCKA1 PGM1 PGP PHAX PHF1 PHF2 PHF7 PHKG1 PHKG2 PHLPP1 PHOSPHO1 PHTF1 PHYHIP PHYHIPL PI4K2B PIAS1 PIEZO2 PIGM PIGN PIH1D2 PIK3C2G PIK3CG PIM1 PINK1 PIP5KL1 PITX3 PKD1L1 PKD2L2 PKDREJ PKIB PKMYT1 PKN3 PLA2G2C PLA2G4A PLAAT5 PLAC8L1 PLBD1 PLCB1 PLCD4 PLCL2 PLCXD3 PLD5 PLEKHA6 PLEKHO1 PLET1 PLK1 PLPP1 PLPP6 PNMA1 PNPLA1 POFUT4 POGLUT3 POLQ POM121 POM121C POU2F1 POU6F2 PPDPF PPM1A PPP1CC PPP1R1C PPP1R2 PPP1R9A PPP2R1B PPP2R2B PPP2R3C PPP2R5C PPP4R3B PPP4R4 PPP6R1 PRADC1 PRAMEF11 PRAMEF12 PRAMEF15 PRAMEF25 PRAMEF4 PRAMEF9 PRDM8 PRKAA1 PRKAR2A PRKCD PRKN PROK2 PROM2 PROX1 PRRC1 PRSS16 PRTG PSD3 PSIP1 PSMA8 PSME3IP1 PSME4 PSMF1 PSORS1C2 PSTPIP1 PTP4A1 PTPDC1 PTPN20 PWWP2B PXYLP1 R3HCC1L RAB11FIP5 RAB28 RAB8B RABEPK RABL2A RABL2B RAD18 RAD51AP1 RAD9A RAG2 RALGPS1 RALGPS2 RANBP17 RANBP9 RANGAP1 RASAL2 RASSF4 RASSF8 RB1CC1 RBBP8NL RBKS RBM44 RBM47 RBM4B RBMXL2 RCBTB2 RCC1 RCOR3 REDIC1 RETREG2 RFC4 RFTN2 RFX1 RFX2 RFX3 RGCC RGS18 RGS6 RGSL1 RHBDD3 RHCG RIGI RIN1 RNASE11 RNF113A RNF138 RNF139 RNF146 RNF157 RNF17 RNF170 RNF32 RNF38 RNF6 ROGDI RORB RPGR RPS6KC1 RRP1B RSL1D1 RSPH10B2 RSPH14 RSPH3 RSPRY1 RTKN2 RUFY2 RUNX1T1 RWDD2A RXFP1 RXRG SACK1F SAMD11 SAMD4A SAV1 SCART1 SCLT1 SCML4 SCN5A SCP2D1 SCUBE3 SEC14L1 SEC14L2 SEPTIN11 SEPTIN5 SERPINB6 SESN2 SFMBT1 SGCA SGCG SGCZ SGIP1 SGK1 SGMS2 SGO2 SGSM2 SH2D2A SH3BP5 SH3D19 SH3GL3 SH3GLB1 SH3RF2 SHANK2 SHCBP1L SHF SHISA7 SHOC1 SIAH1 SIAH2 SIX6 SKA3 SKOR1 SLC12A1 SLC13A2 SLC16A10 SLC16A14 SLC16A7 SLC17A1 SLC17A3 SLC24A1 SLC24A2 SLC24A5 SLC25A2 SLC25A32 SLC25A37 SLC25A39 SLC25A46 SLC26A2 SLC26A4 SLC38A9 SLC39A3 SLC41A2 SLC44A5 SLC66A2 SLC6A5 SLC7A11 SLC7A14 SLC7A9 SLC9A9 SLCO5A1 SLIT1 SLX1B SLX4 SMCO1 SMDT1 SMIM13 SMIM14 SMIM9 SMPD3 SNCAIP SNRPB2 SNTA1 SOCS2 SOCS5 SOCS7 SORBS2 SOX30 SOX5 SOX6 SP7 SPA17 SPACA3 SPAG16 SPAG5 SPAM1 SPATA16 SPATA17 SPATA19 SPATA20 SPATA21 SPATA6 SPATA6L SPATA7 SPATC1 SPC24 SPDL1 SPEF2 SPINK4 SPIRE1 SPIRE2 SPMAP2L SPMIP6 SPNS2 SPPL2C SPRED3 SPTBN2 SPTBN4 SRPK1 SRPK2 SRSF12 SSX2IP ST8SIA1 ST8SIA2 STAM2 STAT4 STK17B STK33 STK36 STKLD1 STON2 STPG2 STRADA STRC STRIP2 STXBP5L SUCO SUGP2 SUGT1 SUMO3 SUN3 SWI5 SYCE1 SYCP1 SYCP2L SYMPK SYTL3 TAF3 TAF9 TANGO6 TASOR2 TBC1D1 TBL3 TBPL1 TBX4 TBXAS1 TCAF2 TCFL5 TCP11 TDRD3 TDRD6 TDRD7 TEKT1 TENM2 TENT4B TENT5B TES TESK2 TESMIN TEX2 TEX35 TEX9 TFAM TFAP2A TFPI TFR2 TGFB2 TGM5 TICRR TIPE1 TKTL2 TLCD3A TLCD3B TMBIM4 TMC5 TMC7 TMCO2 TMCO5A TMED6 TMEM117 TMEM143 TMEM144 TMEM18 TMEM203 TMEM217 TMEM232 TMEM52 TMEM53 TMEM70 TMEM81 TMEM86A TMF1 TNC TNFRSF21 TNKS TNP1 TNRC6C TOMM34 TOPBP1 TOR1AIP2 TOR2A TOX4 TP53INP2 TPGS2 TPRG1L TPTE TPTE2 TRAM1 TREM1 TRIM13 TRIM28 TRIM36 TRIM37 TRIM59 TRIM66 TRPV3 TSC22D4 TSGA10 TSPAN6 TSSK1B TTBK1 TTBK2 TTC12 TTC23 TTC23L TTC29 TTC39A TTC6 TTC7A TTK TTLL5 TTLL7 TTLL9 TUBA4A TUBB1 TULP3 TULP4 TXNDC17 TXNDC8 UBA7 UBE2J1 UBE2Q2 UBE2U UBN1 UBXN10 UBXN4 UCHL3 UFD1 UIMC1 ULK2 UNC5D URI1 UROS USP1 USP15 USP2 USP25 USP28 USP32 USP38 USP42 USP43 USP44 USP6 UTP18 VARS1 VASH2 VIP VPS13A VPS26A VTCN1 VWCE WASHC3 WBP2 WDFY4 WDR43 WDR62 WDR64 WDR72 WDR74 WDTC1 WFDC5 WNT11 WNT3 WNT8A XDH XRRA1 YBX1 YBX2 YBX3 YIF1A YIF1B YIPF4 ZAR1L ZBTB3 ZBTB37 ZBTB8B ZC2HC1C ZC3H14 ZDHHC19 ZDHHC3 ZDHHC4 ZDHHC5 ZFAND4 ZFHX2 ZHX3 ZIC4 ZKSCAN1 ZMAT5 ZMIZ2 ZNF451 ZNF561 ZNF562 ZNF570 ZNF599 ZNF622 ZNF652 ZNF800 ZNF853 ZNRF3 ZP1 ZPBP2 ZSWIM2 ZWINT
